Source: Rummagene, which extracts columns of genes from supplementary tables. Genes are given as human symbols even where the study used another organism, and not in the table's order.

Genes (786): A2M ABCF1 ACKR1 ACSF2 ACSL3 ACSL4 ACTA2 ACTG2 ADAM12 ADAM19 ADM ADORA2A AGK AHR AIFM2 AIM2 AKT1 ALOX12 ALOX12B ALOX15 ALOX15B ALOX5 ALOXE3 AMIGO2 AMMECR1L ANGPT2 ANPEP APBB2 APIP APOE ARG1 ARG2 ASCL1 ATM ATR AURKA AXL B2M BACH2 BANK1 BCL11B BCL2 BECN1 BIRC5 BLK BLM BLNK BRCA1 BRCA2 BRIP1 BTLA BUB1 C1QA C1QB C1QBP C1QC C1R C1S C2 C4B C4BPA C5 C6 C7 C8A C8B C8G C9 CARS1 CASP1 CASP4 CASP5 CASP8 CC2D1B CCL1 CCL11 CCL13 CCL14 CCL15 CCL16 CCL17 CCL18 CCL19 CCL2 CCL20 CCL21 CCL22 CCL23 CCL24 CCL25 CCL26 CCL27 CCL28 CCL3 CCL4 CCL5 CCL7 CCL8 CCN2 CCNA2 CCNB2 CCND1 CCNE1 CCNF CCR1 CCR2 CCR3 CCR4 CCR5 CCR6 CCR7 CCRL2 CD14 CD160 CD163 CD19 CD1A CD1C CD1D CD2 CD200R1 CD209 CD226 CD244 CD247 CD27 CD274 CD276 CD28 CD33 CD34 CD38 CD3D CD3E CD3G CD4 CD40 CD40LG CD44 CD47 CD48 CD5 CD55 CD58 CD5L CD6 CD68 CD69 CD70 CD74 CD79A CD79B CD80 CD84 CD86 CD8A CD8B CDC20 CDC6 CDH1 CDH2 CDH5 CDK1 CDKN1A CDKN2A CDT1 CEACAM3 CEACAM8 CENPE CETP CFP CGAS CHEK1 CHEK2 CHMP5 CHMP6 CIITA CISD1 CISD2 CISH CKLF CLDN3 CLDN4 CLDN7 CLEC2D CLEC4C CLEC5A CMKLR1 CNN1 CNOT10 CNOT4 COG7 COL1A2 COL3A1 COL4A1 COL6A1 COQ2 CPA3 CSF1R CSF2 CSF2RB CSF3 CSF3R CTAG1B CTLA4 CTPS1 CTSS CTSW CX3CL1 CX3CR1 CXCL1 CXCL10 CXCL11 CXCL12 CXCL13 CXCL14 CXCL16 CXCL2 CXCL3 CXCL5 CXCL6 CXCL8 CXCL9 CXCR1 CXCR2 CXCR3 CXCR4 CXCR5 CXCR6 CYBB DCN DDX4 DDX50 DHX16 DHX9 DLL3 DLL4 DNAJC14 DNAJC5 DNASE1L3 DNMT1 DTL DUSP4 E2F3 EBI3 EDC3 EDNRB EFNB3 EGFR EGLN2 EIF1AY EIF2AK2 EIF2B2 ENG ENPP2 ENTPD1 EOMES EPAS1 ERCC3 ERCC4 ETV7 EVI2B EZH2 FANCA FANCC FANCD2 FANCE FANCF FANCG FANCL FANCM FAP FAS FASLG FBXW7 FCAR FCER2 FCGR1A FCGR2A FCGR2B FCGR3B FCMR FCN1 FCRL1 FCRL2 FCRL3 FCRL5 FGF13 FGFR3 FLT3LG FN1 FOLR2 FOXF1 FOXO1 FOXP3 FPR1 FSTL3 FTH1 FTL FUCA1 FUT4 FYN G6PD GATA3 GATA6 GBP1 GBP4 GBP5 GCH1 GCLC GCLM GDPD3 GEM GGT1 GNLY GPNMB GPR146 GPR15 GPX4 GSDMA GSDMB GSDMC GSDMD GSDME GSS GSTA4 GUSB GZMA GZMB GZMH GZMK GZMM H2AC11 H2AC13 H2BC13 H2BC18 HAVCR1 HAVCR2 HDC HELLS HERC6 HIF1A HLA-A HLA-B HLA-C HLA-DMA HLA-DMB HLA-DOA HLA-DOB HLA-DPA1 HLA-DPB1 HLA-DQA1 HLA-DQA2 HLA-DQB1 HLA-DQB2 HLA-DRA HLA-DRB1 HLA-DRB5 HLA-E HLA-F HLA-G HRAS HRH1 HS3ST2 HSD11B1 HSD17B11 HSPB1 HSPG2 HVCN1 ICAM1 ICOS ICOSLG IDO1 IDO2 IFI16 IFI27 IFI35 IFI6 IFIH1 IFIT1 IFIT2 IFIT3 IFITM1 IFITM2 IFNA10 IFNA13 IFNA14 IFNA16 IFNA17 IFNA2 IFNA21 IFNA4 IFNA5 IFNA6 IFNA7 IFNA8 IFNAR2 IFNB1 IFNE IFNG IFNGR1 IFNGR2 IFNK IFNL1 IFNL2 IFNW1 IGF1R IGFBP3 IGFBP4 IL10 IL10RA IL11 IL11RA IL12A IL12B IL12RB2 IL13 IL13RA1 IL13RA2 IL15 IL15RA IL17A IL17B IL17RA IL17RB IL18 IL19 IL1A IL1B IL1R1 IL1R2 IL1RN IL2 IL21 IL21R IL22 IL22RA1 IL22RA2 IL23R IL24 IL26 IL2RA IL2RB IL2RG IL32 IL33 IL3RA IL4 IL4R IL5 IL5RA IL6 IL6R IL6ST IL7R IL9 ILF3 INA INSM1 INSR IRF1 IRF2 IRF4 IRF5 IRF7 IRF8 IRF9 ISCU ISG15 ISG20 ITGA1 ITGAE ITGAL ITGAM ITGAX ITGB2 ITGB5 ITK ITM2A JAK1 JAK2 JAK3 KDM6B KEAP1 KIF18A KIR2DL3 KIR3DL1 KIR3DL2 KLF2 KLHL6 KLRB1 KLRC1 KLRC2 KLRD1 KLRF1 KLRG1 KLRK1 KMO KRAS LAG3 LAIR1 LAMP3 LAT LCK LGALS1 LGALS9 LGMN LILRA4 LILRB2 LOXL2 LPCAT3 LTA LTB LTBR LY75 LY75-CD302 LY9 LYZ MAGEA1 MAGEA12 MAGEA4 MAGEC2 MCM6 MDM2 MDM4 MEFV MEGF9 MELK MERTK MICA MICB MKI67 MLANA MLH1 MMP9 MNAT1 MNDA MRC1 MS4A1 MS4A2 MS4A4A MSH2 MSH6 MTOR MUTYH MX1 MX2 MYC MYCL NAIP NBN NCAM1 NCOA4 NCR1 NECTIN2 NECTIN3 NEUROD1 NFE2L2 NFKBIA NFS1 NKG7 NKX2-1 NLRC4 NLRP1 NLRP12 NLRP3 NLRP9 NOD2 NOS1 NOS2 NOS3 NOTCH1 NOTCH2 NOTCH3 NOTCH4 NOX1 NOX4 NPL NR4A3 NRAS NT5E NUDT1 OAS1 OAS2 OAS3 OAZ1 OGT PADI4 PALB2 PARP1 PARP2 PARP3 PDCD1 PDCD1LG2 PDGFA PDGFB PDPN PECAM1 PF4 PGD PHEX PIK3CA PIK3CD PILRA PLCG2 PLD4 PLK1 PLVAP PMS2 PNOC POLD1 POLE POLR2A POR POU2F3 PPBP PRF1 PRKDC PROM2 PRR5 PSAT1 PSMB10 PSMB8 PSMB9 PTCRA PTEN PTGDS PTGER4 PTGS2 PTPN11 PTPRC PTPRCAP PTX3 PVR PXDC1 PYCARD RAD51 RAD51C RALGPS2 RASSF1 RB1 RBP5 RCAN3 RCC1 RENBP REST RET RFLNB RIGI ROR2 RORC RPA1 RSAD2 RUNX3 S100A12 S100A8 S100A9 SAMD3 SDHA SELL SELP SEMA3B SEMA7A SERPINB9 SH2D1A SH3PXD2A SIGLEC5 SKAP1 SLAMF1 SLAMF6 SLAMF7 SLC25A44 SLC35D1 SLC3A2 SLC40A1 SLC7A11 SLFN11 SMC3 SNAI1 SOX10 SOX2 SOX9 SPIB SPP1 SPRY1 SSTR2 STAT1 STAT2 STAT3 STAT4 STAT5A STAT5B STAT6 STING1 STK11IP STYK1 SYNGR3 TACO1 TAGAP TAGLN TAP1 TAP2 TBC1D10B TBP TBX21 TCF12 TCF7 TCL1A TDO2 TFRC TGFB1 TGFB3 TGFBI THBS1 TIE1 TIGIT TIMD4 TLK2 TLR3 TLR4 TLR7 TLR8 TLR9 TM4SF19 TMUB2 TNF TNFRSF11B TNFRSF13B TNFRSF14 TNFRSF17 TNFRSF18 TNFRSF1A TNFRSF1B TNFRSF25 TNFRSF4 TNFRSF8 TNFRSF9 TNFSF10 TNFSF11 TNFSF12 TNFSF13 TNFSF13B TNFSF14 TNFSF15 TNFSF18 TNFSF4 TNFSF8 TNFSF9 TNIP3 TNS1 TOP2A TP53 TP63 TPM1 TPSAB1 TRANK1 TRAT1 TREM2 TTF1 TWIST1 TWIST2 TYK2 UBB UBD VCAM1 VCAN VEGFA VEGFC VEGFD VHL VIM VSIR VTCN1 VWF WARS1 WEE1 WNT5A WNT7B WWTR1 XCL1 XCR1 YAP1 ZAP70 ZEB1 ZEB2 ZNF367
Column: MCO2-7-e71118-s001.xlsx-S3-Unnamed_2

Genes (785): A2M ABCF1 ACKR1 ACSF2 ACSL3 ACSL4 ACTA2 ACTG2 ADAM12 ADAM19 ADM ADORA2A AGK AHR AIFM2 AIM2 AKT1 ALOX12 ALOX12B ALOX15 ALOX15B ALOX5 ALOXE3 AMIGO2 AMMECR1L ANGPT2 ANPEP APBB2 APIP APOE ARG1 ARG2 ASCL1 ATM ATR AURKA AXL B2M BACH2 BANK1 BCL11B BCL2 BECN1 BIRC5 BLK BLM BLNK BRCA1 BRCA2 BRIP1 BTLA BUB1 C1QA C1QB C1QBP C1QC C1R C1S C2 C4B C4BPA C5 C6 C7 C8A C8B C8G C9 CARS1 CASP1 CASP4 CASP5 CASP8 CC2D1B CCL1 CCL11 CCL13 CCL14 CCL15 CCL16 CCL17 CCL18 CCL19 CCL2 CCL20 CCL21 CCL22 CCL23 CCL24 CCL25 CCL26 CCL27 CCL28 CCL3 CCL4 CCL5 CCL7 CCL8 CCN2 CCNA2 CCNB2 CCND1 CCNE1 CCNF CCR1 CCR2 CCR3 CCR4 CCR5 CCR6 CCR7 CCRL2 CD14 CD160 CD163 CD19 CD1A CD1C CD1D CD2 CD200R1 CD209 CD226 CD244 CD247 CD27 CD274 CD276 CD28 CD33 CD34 CD38 CD3D CD3E CD3G CD4 CD40 CD40LG CD44 CD47 CD48 CD5 CD55 CD58 CD5L CD6 CD68 CD69 CD70 CD74 CD79A CD79B CD80 CD84 CD86 CD8A CD8B CDC20 CDC6 CDH1 CDH2 CDH5 CDK1 CDKN1A CDKN2A CDT1 CEACAM3 CEACAM8 CENPE CETP CFP CGAS CHEK1 CHEK2 CHMP5 CHMP6 CIITA CISD1 CISD2 CISH CKLF CLDN3 CLDN4 CLDN7 CLEC2D CLEC4C CLEC5A CMKLR1 CNN1 CNOT10 CNOT4 COG7 COL1A2 COL3A1 COL4A1 COL6A1 COQ2 CPA3 CSF1R CSF2 CSF2RB CSF3 CSF3R CTAG1B CTLA4 CTPS1 CTSS CTSW CX3CL1 CX3CR1 CXCL1 CXCL10 CXCL11 CXCL12 CXCL13 CXCL14 CXCL16 CXCL2 CXCL3 CXCL5 CXCL6 CXCL8 CXCL9 CXCR1 CXCR2 CXCR3 CXCR4 CXCR5 CXCR6 CYBB DCN DDX4 DDX50 DHX16 DHX9 DLL3 DLL4 DNAJC14 DNAJC5 DNASE1L3 DNMT1 DTL DUSP4 E2F3 EBI3 EDC3 EDNRB EFNB3 EGFR EGLN2 EIF1AY EIF2AK2 EIF2B2 ENG ENPP2 ENTPD1 EOMES EPAS1 ERCC3 ERCC4 ETV7 EVI2B EZH2 FANCA FANCC FANCD2 FANCE FANCF FANCG FANCL FANCM FAP FAS FASLG FBXW7 FCAR FCER2 FCGR1A FCGR2A FCGR2B FCGR3B FCMR FCN1 FCRL1 FCRL2 FCRL3 FCRL5 FGF13 FGFR3 FLT3LG FN1 FOLR2 FOXF1 FOXO1 FOXP3 FPR1 FSTL3 FTH1 FTL FUCA1 FUT4 FYN G6PD GATA3 GATA6 GBP1 GBP4 GBP5 GCH1 GCLC GCLM GDPD3 GEM GGT1 GNLY GPNMB GPR146 GPR15 GPX4 GSDMA GSDMB GSDMC GSDMD GSDME GSS GSTA4 GUSB GZMA GZMB GZMH GZMK GZMM H2AC11 H2AC13 H2BC13 H2BC18 HAVCR1 HAVCR2 HDC HELLS HERC6 HIF1A HLA-B HLA-C HLA-DMA HLA-DMB HLA-DOA HLA-DOB HLA-DPA1 HLA-DPB1 HLA-DQA1 HLA-DQA2 HLA-DQB1 HLA-DQB2 HLA-DRA HLA-DRB1 HLA-DRB5 HLA-E HLA-F HLA-G HRAS HRH1 HS3ST2 HSD11B1 HSD17B11 HSPB1 HSPG2 HVCN1 ICAM1 ICOS ICOSLG IDO1 IDO2 IFI16 IFI27 IFI35 IFI6 IFIH1 IFIT1 IFIT2 IFIT3 IFITM1 IFITM2 IFNA10 IFNA13 IFNA14 IFNA16 IFNA17 IFNA2 IFNA21 IFNA4 IFNA5 IFNA6 IFNA7 IFNA8 IFNAR2 IFNB1 IFNE IFNG IFNGR1 IFNGR2 IFNK IFNL1 IFNL2 IFNW1 IGF1R IGFBP3 IGFBP4 IL10 IL10RA IL11 IL11RA IL12A IL12B IL12RB2 IL13 IL13RA1 IL13RA2 IL15 IL15RA IL17A IL17B IL17RA IL17RB IL18 IL19 IL1A IL1B IL1R1 IL1R2 IL1RN IL2 IL21 IL21R IL22 IL22RA1 IL22RA2 IL23R IL24 IL26 IL2RA IL2RB IL2RG IL32 IL33 IL3RA IL4 IL4R IL5 IL5RA IL6 IL6R IL6ST IL7R IL9 ILF3 INA INSM1 INSR IRF1 IRF2 IRF4 IRF5 IRF7 IRF8 IRF9 ISCU ISG15 ISG20 ITGA1 ITGAE ITGAL ITGAM ITGAX ITGB2 ITGB5 ITK ITM2A JAK1 JAK2 JAK3 KDM6B KEAP1 KIF18A KIR2DL3 KIR3DL1 KIR3DL2 KLF2 KLHL6 KLRB1 KLRC1 KLRC2 KLRD1 KLRF1 KLRG1 KLRK1 KMO KRAS LAG3 LAIR1 LAMP3 LAT LCK LGALS1 LGALS9 LGMN LILRA4 LILRB2 LOXL2 LPCAT3 LTA LTB LTBR LY75 LY75-CD302 LY9 LYZ MAGEA1 MAGEA12 MAGEA4 MAGEC2 MCM6 MDM2 MDM4 MEFV MEGF9 MELK MERTK MICA MICB MKI67 MLANA MLH1 MMP9 MNAT1 MNDA MRC1 MS4A1 MS4A2 MS4A4A MSH2 MSH6 MTOR MUTYH MX1 MX2 MYC MYCL NAIP NBN NCAM1 NCOA4 NCR1 NECTIN2 NECTIN3 NEUROD1 NFE2L2 NFKBIA NFS1 NKG7 NKX2-1 NLRC4 NLRP1 NLRP12 NLRP3 NLRP9 NOD2 NOS1 NOS2 NOS3 NOTCH1 NOTCH2 NOTCH3 NOTCH4 NOX1 NOX4 NPL NR4A3 NRAS NT5E NUDT1 OAS1 OAS2 OAS3 OAZ1 OGT PADI4 PALB2 PARP1 PARP2 PARP3 PDCD1 PDCD1LG2 PDGFA PDGFB PDPN PECAM1 PF4 PGD PHEX PIK3CA PIK3CD PILRA PLCG2 PLD4 PLK1 PLVAP PMS2 PNOC POLD1 POLE POLR2A POR POU2F3 PPBP PRF1 PRKDC PROM2 PRR5 PSAT1 PSMB10 PSMB8 PSMB9 PTCRA PTEN PTGDS PTGER4 PTGS2 PTPN11 PTPRC PTPRCAP PTX3 PVR PXDC1 PYCARD RAD51 RAD51C RALGPS2 RASSF1 RB1 RBP5 RCAN3 RCC1 RENBP REST RET RFLNB RIGI ROR2 RORC RPA1 RSAD2 RUNX3 S100A12 S100A8 S100A9 SAMD3 SDHA SELL SELP SEMA3B SEMA7A SERPINB9 SH2D1A SH3PXD2A SIGLEC5 SKAP1 SLAMF1 SLAMF6 SLAMF7 SLC25A44 SLC35D1 SLC3A2 SLC40A1 SLC7A11 SLFN11 SMC3 SNAI1 SOX10 SOX2 SOX9 SPIB SPP1 SPRY1 SSTR2 STAT1 STAT2 STAT3 STAT4 STAT5A STAT5B STAT6 STING1 STK11IP STYK1 SYNGR3 TACO1 TAGAP TAGLN TAP1 TAP2 TBC1D10B TBP TBX21 TCF12 TCF7 TCL1A TDO2 TFRC TGFB1 TGFB3 TGFBI THBS1 TIE1 TIGIT TIMD4 TLK2 TLR3 TLR4 TLR7 TLR8 TLR9 TM4SF19 TMUB2 TNF TNFRSF11B TNFRSF13B TNFRSF14 TNFRSF17 TNFRSF18 TNFRSF1A TNFRSF1B TNFRSF25 TNFRSF4 TNFRSF8 TNFRSF9 TNFSF10 TNFSF11 TNFSF12 TNFSF13 TNFSF13B TNFSF14 TNFSF15 TNFSF18 TNFSF4 TNFSF8 TNFSF9 TNIP3 TNS1 TOP2A TP53 TP63 TPM1 TPSAB1 TRANK1 TRAT1 TREM2 TTF1 TWIST1 TWIST2 TYK2 UBB UBD VCAM1 VCAN VEGFA VEGFC VEGFD VHL VIM VSIR VTCN1 VWF WARS1 WEE1 WNT5A WNT7B WWTR1 XCL1 XCR1 YAP1 ZAP70 ZEB1 ZEB2 ZNF367
Column: MCO2-7-e71118-s001.xlsx-S3-Unnamed_7

Paper: PMC13725213
